Paper: PMC2699527
Source: Rummagene, which extracts columns of genes from supplementary tables. Genes are given as human symbols even where the study used another organism, and not in the table's order.

Column: gkp255_nar-00491-c-2009-File010.xls-Sheet1-Gene_Symbol
Caption: [Supplementary Data]
Genes (110): PDCD4, PHF3, ZBTB6, GNG12, IL6R, ALDH6A1, FAM174A, C1RL, CA9, TAF9B, SLC26A2, CLIC5, RIT1, TRAPPC6B, DUSP6, APOL1, KDM3A, HAVCR1, GLCE, MUC20, GABRA2, ARL6IP6, AGO4, SOS2, EGLN3, SEC24A, MRAP2, SERPINB2, PTPRR, ANKRD37, BNIP3, AQP8, LCN15, CALB1, BMP2, CPE, KCNG2, ARHGAP26, PDCD2, GATM, GBP1, YPEL5, ARL5B, GBE1, HYCC2, CTSS, PCK1, SLC6A18, FAM13A, ACSL1, SLC11A2, RAB11A, RNF186, ALDOC, NR5A2, SELENOP, NDRG1, JAML, SUCLG2, PNMA2, ACAP2, TMCC1, PAG1, SLC40A1, CITED2, PLOD2, SORL1, IL6ST, RORA, TASOR2, CKB, UBE2W, BHLHE41, KLF5, TNFSF10, SCAMP1, KRCC1, LGALS8, IRF9, MXD1, CREBRF, APPL1, ERO1A, PLCE1, RALGAPA1, KAT2B, LACC1, SLC44A4, PPP2R1B, MPZL2, BNIP3L, RAD17, ARRDC3, LGR4, HPRT1, IREB2, PJA2, SLC16A3, GAS2L3, DNAJB9, RNASE4, BCAR3, ZNF217, P4HA1, SLC26A3, USP53, AKAP7, APP, YIPF5, ZNF302
